Paper: PMC4778122
Gene lists read by software from the paper's tables and supplementary files (Rummagene). Names were converted to human gene symbols, whatever the organism studied; row order is not kept.

Column: srep22671.nxml--Gene_Symbol
Caption: the Applied Biosystems®ViiA™ 7 Real –Time PCR system (Applied Biosystem, Life technologies, Carlsbad, CA) (**Table 6**)  Taqman AssaysRPE65RGRNFKBIANFKBIZCSF1POLR3HMAPRE1
Genes (10): IL6, EDNRB, LRMDA, IRF1, SOD3, SOD2, INSIG1, PROM1, HELLS, SLC24A5

Column: srep22671.nxml--Gene_symbol
Caption: the Applied Biosystems®ViiA™ 7 Real –Time PCR system (Applied Biosystem, Life technologies, Carlsbad, CA) (**Table 6**)  Taqman AssaysRPE65RGRNFKBIANFKBIZCSF1POLR3HMAPRE1
Genes (7): POLR3H, RPE65, NFKBIA, MAPRE1, NFKBIZ, RGR, CSF1
